Paper: PMC12778030
Gene lists read by software from the paper's tables and supplementary files (Rummagene). Names were converted to human gene symbols, whatever the organism studied; row order is not kept.

Column: kidney360-6-1733.nxml-Table_2-Location
Genes (10): SIRPG, SPSB4, RALA, ATF6B, MXRA8, ADCY1, ASIC2, RASGEF1C, TARS3, TP73

Column: kidney360-6-1733.nxml-Table_4-Location
Genes (10): TIAL1, AMPD2, GHSR, CHP2, UBE2C, ESYT3, FAM91A1, CAPNS1, TBX5, RASAL2
